Paper: PMC11427593
Gene lists read by software from the paper's tables and supplementary files (Rummagene). Names were converted to human gene symbols, whatever the organism studied; row order is not kept.

Column: v1.xml-Table_4-Analysis_and_Gene
Genes (7): SERPINA1, AAMP, FNBP1, ANKUB1, PKD1, CXCR1, DUSP6
